Paper: PMC6813992 (part 2 of 2)
Source: Rummagene, which extracts columns of genes from supplementary tables. Genes are given as human symbols even where the study used another organism, and not in the table's order.

Column: 12920_2019_602_MOESM13_ESM.xls-Sheet0-Symbol; 12920_2019_602_MOESM13_ESM.xls-Sheet0-Gene_Symbol_-_human_HUGO_HGNC_Entrez_Gene
Caption: Tables S10, Additional file 11: Tables S11, Additional file 12: Tables S12, Additional file **13**  Additional file 13: Table S13. Summary of CHH-based DMGs between diffuse SSc and controls
Genes (97): ADAMTS2 GAS7 RASA3 BRSK2 SLC9D1 ROR2 RYR1 MAGEL2 SPATS2L CLDN14 MYO1H ZFYVE28 NDUFA10 AGAP1 CNNM2 SLC30A1 OR1B1 CD226 SPG7 DDR2 GCM1 MSRB1 BRI3BP LEUTX TNFRSF11A FPR3 JDP2 ATXN3L SPDYE1 BPIFA1 LMF1 CPNE6 GPR55 MDM4 CEP72 VIT DNAJB13 TPO PLEKHM3 PLEKHF1 ADAP1 EVL LPAR3 MGAT5B NEDD4L KCNJ12 PRKCA TMEM92 LRRK1 NUDT16L1 BAIAP2L1 PLCG2 NPHP4 RIMBP2 S100Z RALGPS2 FER1L5 CTDP1 BPTF EHBP1L1 CEP112 PEX14 RAB33A PTPRN2 RMI2 ZNF423 TM6SF1 TMEM266 CD38 EXT1 PRKN LDLRAD4 MORN1 DHRS4 ARHGEF19 FOXO1 MGRN1 SCARB1 CHLSN CEP43 FAM20C KASH5 MCEE IL27 PRXL2B ITPK1 SV2C SLC6A12 PLEKHG5 CFAP299 RIN2 SSR1 PDE4D SYNJ2 KIF26B ZNF500 IQCE

Column: 12920_2019_602_MOESM1_ESM.xls-Sheet0-Symbol
Caption: These 599 DMR regions overlapped with 340 genes [differentially methylated genes (DMGs)], among which **1**  Additional file 1: Table S1. Summary of CpG-based DMGs
Genes (313): ALDH1L1 TMEM131L SOX14 KANK1 TTC39B ATG16L2 DNAH17 TENM2 SNTB1 KCNG2 SH3PXD2B GPC6 SV2C KIF26B RBM19 NAPSA NFATC1 RBFOX1 RPTOR KSR1 PQBP1 SKAP2 MOBP HIPK2 SSR1 MRPL28 NNAT BRI3 PSD4 ADGRB1 P3H2 GDPD3 PBXIP1 JPH3 CD81 TLE3 ZNF709 KTN1 TMEM266 NCK2 TENT4A EPHA10 EPS8L1 OSBPL5 ARL16 UMODL1 MCTS2 UVSSA ZDHHC19 PODN DLC1 BCAR3 PTPRK DIDO1 CLEC4C CFAP251 CDH4 CEP120 PDE9A MAEA NCOR2 LEMD3 ETV6 RALGDS NTF3 NAV1 CHIA IFITM3 GALNT2 PDZD2 RGS17 SERPINE2 TUSC3 PRKN NLRP12 ERICH3 WDR97 ARHGEF10 ISG15 EPHA1 INHA SH3BP4 SLC66A2 NKX6-3 VIPR2 TACC2 DNAJC2 MYOM1 FAAP20 ANO1 ARRB2 PACRG KIF25 HTRA3 ATP11A CRABP1 GNB1L PM20D1 NTM GATA6 TACR1 CEACAM3 SRC FMN1 SH3RF3 RPH3AL FBXW11 DDA1 IBA57 COL4A1 CSNK1D GLYCTK BAIAP2L2 HOXB3 MSRB1 FN3KRP MTHFD1L CCBE1 D2HGDH KCNN3 ZMIZ2 SPATC1L CORO2B ESPNL ANKRD33 DYSF CEP43 LIN54 ROBO1 DCAF12L2 ABO TG POU2F1 KCNAB2 IFT56 SH3BP2 AK9 DLGAP1 PARD6G ZNF260 ADGRD1 IQANK1 FTSJ1 KLHL35 PON1 ELMO1 SAMD11 CRLF1 PLEKHH1 USP2 KCNQ3 GALNT6 ADCK2 KLF7 ANKRD11 TPRN CRYGN GSPT1 KIAA1217 ZBTB17 SMAD3 COL5A1 MCF2L ATP5MC2 NPC2 EGFL7 RIMBP2 AP2A2 NPHP4 ESR1 DLGAP2 HSPA12B H2BW1 GSDMD ASRGL1 SLC7A8 URAD PARVB KBTBD12 CTIF TFDP1 VGLL4 CACHD1 B4GALNT3 MMP21 PIEZO1 AGPAT3 VSX1 EBF4 TRPV2 ERICH1 TOM1 WRAP73 COA1 KCNK2 TEKT5 DSCAML1 TOX2 GFPT2 RHBDF1 STMP1 MAGI1 COL23A1 PGS1 ITIH5 SLC39A13 RAI1 RNF166 SPATA33 RUVBL1 OSBPL2 SSUH2 PF4 TMEM63C TMEM9 ARHGAP20 HOOK2 NIN TPO HDAC4 GABBR2 MAP3K20 LCE3A MAP3K9 MSH3 ABLIM2 CYP4F8 GMEB2 NAP1L5 CTBP2 ADAM32 GRIN1 ZIK1 PPP2R2A SLC26A3 RASA3 ATAD3C ADGRA1 SLC9A3 HPCAL1 RXFP3 KCNN2 SBNO2 UTS2 ATP2B2 NOTCH1 MARCHF1 WNT9A PIWIL1 DTWD2 SNTG2 LIMS1 QSOX2 ROR2 PTPRN2 TRAPPC9 AIRIM PCDH19 PALM2AKAP2 DAGLB CSNK1E SUN1 RNF168 MRI1 GPR78 KLHDC7A PRRX1 SLC35F3 FSIP1 POMC CRISPLD2 GATAD2B FAN1 SLC6A3 RAPGEF5 RYR1 SACK1D FAABTP PPFIBP1 TIMM8A DUSP16 PALM ACTR3B KCNJ6 BOP1 FXN ATP6V0E2 PITPNC1 ASB13 FBN3 SPOCK1 HTR2C SLCO4A1 ZBTB16 GJA3 HTR2A AGO2 SYCE1 TENM1 CARD14 WDR86 XAF1 ADAMTS2 CPZ MECP2 PRDM16 ZNF556 CST1 PCDHGA3 MYL12A SCRIB INPP5B PNPLA1

Column: 12920_2019_602_MOESM1_ESM.xls-Sheet0-Gene_Symbol_-_human_HUGO_HGNC_Entrez_Gene
Caption: These 599 DMR regions overlapped with 340 genes [differentially methylated genes (DMGs)], among which **1**  Additional file 1: Table S1. Summary of CpG-based DMGs
Genes (317): CRYGN FN3KRP RIMBP2 HOOK2 MYOM1 CSNK1D TIMM8A BAIAP2L2 FBXW11 JPH3 GPC6 DYSF NCOR2 RAI1 ANKRD11 MARCHF1 CDH4 VSX1 IQANK1 GATAD2B MRI1 AGPAT3 NLRP12 SLC26A3 ZMIZ2 ATP5MC2 NOTCH1 PPFIBP1 SMAD3 MCF2L SRC CTBP2 FAAP20 EPS8L1 ASB13 CEACAM3 CST1 PDZD2 PARVB CD81 TACC2 POU2F1 KIF25 KCNN2 PSD4 MYL12A TOM1 CBS GDPD3 GSDMD ZIK1 PRRX1 KBTBD12 ZDHHC19 XAF1 CCBE1 GATA6 SUN1 PTPRK RBFOX1 EPHA10 MRPL28 CARD14 NTM MTHFD1L GALNT6 PPP2R2A PIWIL1 DNAJC2 NPHP4 COA1 TACR1 RUVBL1 INPP5B HTR2C DNAH17 ADGRB1 NKX6-3 TPO GNB1L NNAT NAPSA PON1 TFDP1 AGO2 NTF3 FTSJ1 RPTOR ASRGL1 DSCAML1 ATG16L2 NIN ROBO1 RGPD8 PCDH19 ADAM32 TENM2 TPRN MECP2 RXFP3 SERPINE2 IFT56 FAABTP PF4 GFPT2 TOX2 ESR1 OSBPL2 SLC9A3 ACTR3B ZNF260 KANK1 CENPS UTS2 CYP4F8 ANO1 IFITM3 ADCK2 WRAP73 PALM2AKAP2 MAGI1 KCNN3 CLEC4C HIPK2 DUSP16 SLC39A13 ARHGAP20 ANKRD33 ALDH1L1 SSUH2 ZBTB17 KLHDC7A RGS17 TRPV2 SLC66A2 SV2C GJA3 TMEM9 P3H2 CACHD1 PALM HTR2A DLC1 CRLF1 SOX14 QSOX2 ISG15 MSH3 SYCE1 WDR97 TMEM131L BOP1 SSR1 MOBP SH3BP4 COL23A1 BCAR3 GALNT2 SAMD11 TLE3 PACRG NAV1 PIEZO1 INHA CEP43 POMC PBXIP1 WNT9A BRI3 GSPT1 ABLIM2 TENT4A MAP3K20 COL4A1 TUSC3 IBA57 DAGLB DLGAP1 ERICH1 STMP1 LIN54 ROR2 NFATC1 WDR86 HDAC4 MAP3K9 ZNF709 MCTS2 PQBP1 CRISPLD2 RALGDS AP2A2 GLYCTK TTC39B SCRIB SACK1D TMEM63C LIMS1 VGLL4 ATP11A HSPA12B SPATC1L CHIA PGS1 VIPR2 TMEM266 ETV6 COL5A1 EBF4 RNF166 SLCO4A1 CRABP1 DLGAP2 UVSSA PODN PRKN MAEA SKAP2 HPCAL1 CSNK1E EPHA1 FMN1 ELMO1 ADAMTS2 KCNAB2 AIRIM SH3PXD2B KCNG2 TRAPPC9 PM20D1 DCAF12L2 ATP2B2 GMEB2 RNF168 KTN1 ESPNL TENM1 ARRB2 GRIN1 SH3RF3 RHBDF1 FBN3 MMP21 ARHGEF10 KCNJ6 ATP6V0E2 KIAA1217 ABO NCK2 PITPNC1 FSIP1 H2BW1 CPZ SBNO2 ATAD3C B4GALNT3 ITIH5 KLF7 LEMD3 LCE3A CTIF SLC7A8 NPC2 NAP1L5 PNPLA1 KCNQ3 SNTG2 OSBPL5 PRDM16 DTWD2 EGFL7 KLHL35 SLC35F3 RPH3AL DIDO1 RAPGEF5 USP2 D2HGDH KCNK2 UMODL1 GPR78 KSR1 TG PTPRN2 AK9 SH3BP2 SLC6A3 CORO2B RBM19 PCDHGA3 PDE9A ERICH3 ADGRA1 CEP120 RYR1 FAN1 DDA1 ZNF556 RASA3 HTRA3 SPOCK1 ARL16 HOXB3 SPATA33 PARD6G ADGRD1 KIF26B CFAP251 NBPF8 MSRB1 TEKT5 GABBR2 SNTB1 PLEKHH1 ZBTB16 FXN URAD

Column: 12920_2019_602_MOESM9_ESM.xls-Sheet0-Symbol
Caption: cases (Additional file 7: Tables Tables S7, Additional file 8: Tables S8, Additional file **9**)  Additional file 9: Table S9. Summary of CpG-based DMGs between diffuse SSc and limited SSc
Genes (370): ATG4B RPTOR PLB1 ELFN1 ZFR2 ROR2 BAIAP2L2 MAP2K6 EYA2 ARHGEF4 VSTM1 PREX1 RDH13 OR2L13 KCNQ3 ANO1 CWH43 MYO9B PRKCZ FOXP4 BCAR1 TBL1X EFHC2 ZNF282 PLA2G6 EHD1 SH2B2 JAKMIP3 CHLSN KPNA4 PPP1R37 PRDM5 DRC8 NR2F6 MSH3 NOTCH1 FGFR1 CLPSL1 TUBB6 SMOC2 TIMP2 PLAGL1 NDUFV3 IFITM3 TBCD KCNN2 GOLGA3 ACTR3B ZNF441 RHBDL3 HSPA12B TNFAIP8 PLA2G4C CTBP2 TAGLN2 ACOX3 CNTNAP2 MASP1 ELL EYS OAS1 AR ZNF44 DLGAP1 MYO3B SEMA3A RP2 NEK6 CRLF1 GALNT9 SLC6A18 DIP2C RASGEF1C GRM2 WWP2 NLRC5 ASMT ATE1 KANK2 SNRPN SMAD6 ACSL1 COL4A4 KLC1 MYH11 PRDM16 CALD1 ZFAND2A KSR2 FRY AP2A2 LPP PTPRD VAT1L UBTD2 TMEM184A ADGRA1 NTF4 ZDHHC14 ADGRA2 PCSK6 NPAS3 OBI1 FAM107B EPHA2 ZNF577 KCNQ2 GET4 EIF3D MYH13 ATG3 IL36R SGSM3 PARK7 TNNC1 PGS1 INSR MSRA PKP3 SORCS2 MUC4 EDRF1 CHIA STK32C COL18A1 TBC1D16 LUZP2 SNX29 EZR GPR55 ROR1 EBF4 PRMT2 PQBP1 CELSR3 PPP2R2C KCNG4 ABCC3 CDH4 RB1 LHX8 MYO7B ARPC1B MICAL3 CERK GRIN2A CSTF2 SIL1 SLC45A4 MAB21L4 CDH13 TACC2 EFR3A PTPRN2 HMGCL ZFAND3 ATP10A CCND1 STEAP1B LCT CSNK1A1 GNG7 FIBCD1 SPTBN1 CMKLR1 RIGI ANO10 COX7A1 GRIK4 TMEM255B LHPP LIPA DYRK3 KAZN AKAP8 TSPAN5 ZNF468 MTNAP1 SH3PXD2B FOXO1 RPN1 PAH BCR PCDH19 GABRD FADS3 NR1D1 PALM PLEKHG6 ADARB2 FAR2 FOXC2 RS1 SEMA4C ATG16L2 EIF4E3 AGPAT3 GATAD2A EMD IGHMBP2 RBFOX3 MED15 RPS6KA2 SMYD4 MATN4 BCAT1 RGCC PDZD2 STAG2 GZMM GRIK1 SPTBN4 TOLLIP CSNK1E MYT1L PLXND1 RMI2 CALCOCO2 ENOSF1 NEXMIF XPO4 MOV10L1 LMF1 KIF26B VWA3B STK24 NTM CCND2 GRK2 KIF25 AKAP6 SLC7A8 SRPK3 BIN3 ALG13 TBC1D22A EML1 FARSB MAP3K15 ETV6 PFKFB3 NXN CD82 MRI1 GRM7 TFDP1 FA2H PLD3 PSTPIP1 PCBP3 STPG4 L3MBTL2 SMAD3 KDM2B HPCAL1 COL23A1 CCL25 SARM1 NKAIN1 JAZF1 KIF19 PPP6R1 TMEM8B ARRB2 POLA2 LYZL1 CCDC87 SH3BP2 TMEM163 RBPJL HSD17B14 MTMR1 FCHO1 ZMIZ1 EXOSC9 CACNA1E NALF2 PNMA3 CDK17 GNE USP20 SSC5D SOWAHD RUFY1 KCNG2 DOCK9 ADGRD1 EEPD1 HERPUD2 CSGALNACT1 DLG4 UGCG LPIN1 GPM6B PROKR2 SLC25A37 ATG2B MAML3 MICAL2 PACRG SLC38A10 CCDC77 PON1 MCC MYOCD DPEP1 ALK NDUFS6 DUSP22 KBTBD12 F8 PUDP FZD1 SPATA13 LRP5 CFAP74 CARD11 GNA12 KANK1 SHCBP1L DLK1 GPR62 UBE2D3 ADAMTS17 NLGN3 OR1B1 TNNT3 KRTAP4-11 SLC5A11 PC CEACAM3 CACNA1I ADAMTS8 CELF2 RCAN1 TGFBR3 MOB2 KCNJ6 MAEL PRKCA PLXNA4 DLGAP2 BAIAP2 PEPD SLC7A5 WT1 COL1A2 BMPR1A IFFO2 TP73 ARHGEF10 GPC6 ABCA1 WIPF1 SPOCD1 HPX HOXB3 ABLIM1 CLTRN SH3BP5 TXNRD2 GNAS PALM2AKAP2 TSHZ1 GRK5 PRDM9 PLCD3 INPP5A DPP6 PDHX

Column: 12920_2019_602_MOESM9_ESM.xls-Sheet0-Gene_Symbol_-_human_HUGO_HGNC_Entrez_Gene
Caption: cases (Additional file 7: Tables Tables S7, Additional file 8: Tables S8, Additional file **9**)  Additional file 9: Table S9. Summary of CpG-based DMGs between diffuse SSc and limited SSc
Genes (372): FADS3 COL4A4 CACNA1E RP2 PQBP1 PPP2R2C NEK6 NR1D1 RIGI SMAD6 SMAD3 KPNA4 PGS1 RCAN1 INSR OAS1 PTPRD GRIK1 ELL ABCA1 PPP1R37 OBI1 SPATA13 FZD1 CELSR3 SIK1 SORCS2 PLB1 PC COX7A1 ADGRA1 CERK CTBP2 UBE2D3 MAML3 PLCD3 PAH SOWAHD TXNRD2 SLC7A8 GNE EXOSC9 PKP3 ETV6 AR EFR3A PACRG SNRPN USP20 STK32C NEXMIF LCT GATAD2A ROR1 FOXO1 TACC2 CEACAM3 POLA2 TBL1X KCNG2 FAM107B ABCC3 VAT1L CSGALNACT1 TBC1D22A DIP2C TNFAIP8 ZNF441 PEPD MSRA FCHO1 RBFOX3 SH2B2 EIF3D VSTM1 EPHA2 RUFY1 IFFO2 GNG7 TMEM184A LMF1 TBC1D16 FRY BAIAP2L2 NTF4 SMOC2 ADAMTS17 LRP5 FOXC2 UBTD2 KLC1 CSTF2 TSPAN5 SLC38A10 MAP3K15 RS1 KAZN NKAIN1 AP2A2 MYH11 PRDM16 PROKR2 GZMM TIMP2 TUBB6 EYA2 DPEP1 SH3PXD2B PALM GABRD CFAP74 INPP5A PTPRN2 SARM1 CHIA ZDHHC14 KIF19 PREX1 SPOCD1 PARK7 CALD1 CALCOCO2 EIF4E3 PSTPIP1 MYH13 PRKCZ IFITM3 NLRC5 GRIN2A CHLSN HPX ADGRA2 EEPD1 HERPUD2 HOXB3 ATG2B MOB2 TFDP1 SLC5A11 RPTOR IL36R GET4 OR1B1 NLGN3 RMI2 ZNF44 CARD11 KCNJ6 LUZP2 ZNF282 SHCBP1L MOV10L1 STEAP1B SSC5D GRM2 ZFR2 MSH3 TAGLN2 RGPD8 CRLF1 ATE1 COL1A2 KBTBD12 PRMT2 CACNA1I GRM7 DYRK3 STK24 MYT1L HSD17B14 ZFAND2A L3MBTL2 FAR2 TMEM163 PLXNA4 SLC25A37 CSNK1E UGCG NALF2 SRPK3 RDH13 MICAL3 CCDC87 ADAMTS8 HSPA12B CLPSL1 ATG4B TNNC1 LIPA KIF26B EML1 ANO10 TP73 GOLGA3 BIN3 PLA2G6 GALNT9 DRC8 LPIN1 PLEKHG6 NXN CDK17 ALK EYS PCBP3 AKAP8 BCAT1 TSHZ1 SPTBN1 PRKCA EFHC2 ATG16L2 RBPJL MCC FA2H CCND1 MTNAP1 GPR55 GRK2 ANO1 JAKMIP3 ALG13 EZR PLD3 CWH43 ACTR3B IGHMBP2 SNX29 PUDP KANK2 MTMR1 F8 OR2L13 ARHGEF4 MAP2K6 RGCC MYO3B ARPC1B MED15 ADGRD1 GPC6 NTM DPP6 GRIK4 DLG4 ACOX3 ZFAND3 CSNK1A1 KSR2 LHPP DLGAP2 COL23A1 ARRB2 CNTNAP2 LYZL1 COL18A1 ACSL1 LPP KANK1 KIF25 ROR2 SLC7A5 EMD HPCAL1 SLC6A18 DUSP22 MYO7B KCNG4 SH3BP5 MAB21L4 PDHX PRDM5 MYOCD SPTBN4 ARHGEF10 AKAP6 PLXND1 ATP10A SLC45A4 EDRF1 NOTCH1 KCNQ3 TBCD SMYD4 ZNF577 WWP2 TOLLIP GPM6B FGFR1 CMKLR1 LHX8 ZNF468 ADARB2 RPN1 STPG4 CLTRN ELFN1 BMPR1A CCND2 CDH13 DLK1 PLA2G4C NDUFV3 CDH4 ZMIZ1 MATN4 NDUFS6 MASP1 XPO4 MUC4 NPAS3 GRK5 SIL1 CCDC77 PPP6R1 HMGCL WIPF1 ENOSF1 KRTAP4-11 SGSM3 AGPAT3 GNA12 WT1 SEMA3A KCNQ2 STAG2 BCR ATG3 SEMA4C ASMT FOXP4 BAIAP2 DLGAP1 KDM2B RASGEF1C RHBDL3 FIBCD1 EHD1 RPS6KA2 BCAR1 SH3BP2 CCL25 PFKFB3 JAZF1 EBF4 RB1 MYO9B GPR62 VWA3B CD82 PON1 GNAS TGFBR3 KCNN2 PCDH19 TMEM255B TMEM8B PNMA3 PALM2AKAP2 FARSB ABLIM1 PLAGL1 PRDM9 NR2F6 DOCK9 CELF2 MRI1 TNNT3 PCSK6 MICAL2 MAEL PDZD2

Column: 12920_2019_602_MOESM4_ESM.xls-Sheet0-Symbol
Caption: In supplementary tables (Additional file **4**)  Additional file 4: Table S4. Summary of CpG-based DMGs adjusted for sex effect
Genes (191): ATAD3C INHA COA1 NPHP4 RIMBP2 ZFP42 OSBPL5 CRLF1 CCDC8 UTS2 SSUH2 SKAP2 MRPL28 PCDH19 KCNN3 SRC URAD PDE7B ZNF765 SUN1 HTR2A ANO1 MLLT10 SBNO2 ABCA4 TFDP1 CHRNB4 STK32C GMEB2 PTPRK FTSJ1 TEKT5 MAP3K9 SLC35F3 CRYGN DCTN6 TIMM8A SERPINE2 DIDO1 SLC6A18 FMN1 OSBPL2 FXN PACRG ACTR3B NIN ADAM32 MECP2 ASB13 IBA57 CRABP1 DUSP16 AGPAT3 HSPA12B TTC39B PALM2AKAP2 RPTOR FBN3 AK9 SPOCK1 CD81 PRRX1 CSNK1D EPHA1 SLC39A13 AGO2 ALOX12 DTWD2 SPATA13 SPATA33 RGS17 DDA1 COL4A1 TENM1 GPC6 MTHFD1L PATJ PSD4 P3H2 KLHL35 BRI3 RYR1 EPS8L1 SCRIB ARRB2 BAIAP2L2 ZBTB17 POU2F1 MSH3 PBXIP1 CEP43 XAF1 FAN1 ANKRD11 RELL1 TENT4A CCDC88C ASB2 H2BW1 GJA3 TUSC3 CEACAM3 PLEKHH1 NTM AIRIM KCNG2 RXFP3 DCLRE1C CEP120 GATA6 UMODL1 SDK2 SH3BP2 ZBTB16 SACK1D RNF166 GABBR2 CARD14 CFAP74 SH3BP4 GALNT2 SNTG2 PF4 TRPV2 GSDMD ADCK2 PQBP1 ENOSF1 DOCK6 CRPPA EIPR1 DYSF KDM2B SH3PXD2B SH3RF3 D2HGDH RPH3AL GFRA1 TENM2 PON1 ANKRD33 CYP4F8 PLA2G6 MSRB1 LRRC43 ROR2 DLC1 CST1 ADGRD1 ABO INPP5B DLGAP2 SEMA4B WRAP73 ZSCAN10 HTR2C RASA3 ROBO1 CLEC4C SLC6A3 BICD1 FUT5 RALGDS ESR1 PARVB CORO2B NKX6-3 DNAJC2 PIWIL1 GPR78 NOTCH1 ELMO1 PCDHGA3 SH2D4B ATP5MC2 PDZD2 ANK3 HPCAL1 NCK2 TNS1 SPAAR FAAP20 DSCAML1 GMCL2 SPATC1L RNF168 IQANK1 RAPGEF5 CDH4 TOM1 KSR1

Column: 12920_2019_602_MOESM4_ESM.xls-Sheet0-Gene_Symbol_-_human_HUGO_HGNC_Entrez_Gene
Caption: In supplementary tables (Additional file **4**)  Additional file 4: Table S4. Summary of CpG-based DMGs adjusted for sex effect
Genes (193): EPHA1 P3H2 TTC39B SPATC1L DCTN6 SPATA13 PF4 SRC CEP43 GFRA1 RIMBP2 RELL1 ZNF765 RPTOR OSBPL2 ACTR3B SUN1 FAAP20 AGPAT3 BAIAP2L2 TRPV2 RNF168 RGS17 ROBO1 ROR2 KSR1 TNS1 HTR2C SCRIB FAN1 ABCA4 CRABP1 GPR78 RAPGEF5 SH2D4B DNAJC2 ABO HTR2A FXN PRRX1 CBS DUSP16 RALGDS NPHP4 INPP5B MAP3K9 AIRIM NKX6-3 SSUH2 UMODL1 NIN ADCK2 PQBP1 CORO2B GJA3 TUSC3 BICD1 MTHFD1L DYSF SH3BP2 SLC39A13 RGPD8 CRYGN CFAP74 PCDHGA3 ZFP42 PON1 CCDC88C DTWD2 EIPR1 LRRC43 MRPL28 ZSCAN10 OSBPL5 DSCAML1 TIMM8A ESR1 XAF1 PATJ NOTCH1 FBN3 GABBR2 PSD4 PACRG KCNG2 HPCAL1 ALOX12 IQANK1 TENM1 ENOSF1 SBNO2 SPATA33 TENM2 PBXIP1 GMCL2 PDZD2 ATAD3C COA1 MSRB1 TFDP1 CARD14 CLEC4C SLC6A18 SLC35F3 DDA1 DLC1 ARRB2 MECP2 SH3BP4 SH3RF3 GALNT2 DIDO1 INHA ANO1 D2HGDH H2BW1 SEMA4B RPH3AL FMN1 ZBTB17 PTPRK PLA2G6 CSNK1D PARVB SLC6A3 GATA6 KCNN3 CDH4 RASA3 RYR1 TEKT5 GPC6 AGO2 SPOCK1 MLLT10 CST1 IBA57 CD81 CHRNB4 NCK2 SNTG2 SERPINE2 ELMO1 EPS8L1 KDM2B BRI3 PCDH19 POU2F1 ANKRD33 PALM2AKAP2 GMEB2 HSPA12B ASB2 ANK3 CCDC8 ZBTB16 UTS2 CRLF1 CEACAM3 CEP120 ASB13 DLGAP2 STK32C ADAM32 ATP5MC2 GSDMD URAD PIWIL1 RXFP3 MSH3 TENT4A SPAAR ANKRD11 SDK2 FTSJ1 DOCK6 AK9 WRAP73 SACK1D SKAP2 FUT5 DCLRE1C NTM ADGRD1 PDE7B SH3PXD2B TOM1 COL4A1 CRPPA RNF166 CYP4F8 PLEKHH1 KLHL35

Column: 12920_2019_602_MOESM5_ESM.xls-Sheet0-Symbol; 12920_2019_602_MOESM5_ESM.xls-Sheet0-Gene_Symbol_-_human_HUGO_HGNC_Entrez_Gene
Caption: In supplementary tables (Additional file 4: Tables S4, Additional file **5**)  Additional file 5: Table S5. Summary of CHG-based DMGs adjusted for sex effect
Genes (25): PEPD SMARCA2 EMILIN2 BRI3BP SNX29 POMC TRMT9B TAF8 ADCY9 MAP2K6 CD83 DIP2C NFIC RASA3 SLC6A19 ACTN1 MINK1 EPHA4 EBF3 PARD3B FDFT1 KLK13 TJP2 ADHFE1 IQGAP2

Column: 12920_2019_602_MOESM11_ESM.xls-Sheet0-Symbol; 12920_2019_602_MOESM11_ESM.xls-Sheet0-Gene_Symbol_-_human_HUGO_HGNC_Entrez_Gene
Caption: Tables S8, Additional file 9: Tables S9, Additional file 10: Tables S10, Additional file **11**  Additional file 11: Table S11. Summary of CHG-based DMGs between limited SSc and controls
Genes (145): ATP8A2 LYRM4 ZMIZ1 STPG2 CR1L CCSER1 ZNF320 REEP1 THBS3 POMC UVSSA PCBP3 IFT140 SLC1A5 SEMA5A PEPD ALOX15B PTGIR ATXN1 GALNT9 RTN4RL1 GALNT15 CLUH EFR3A CST11 INO80 CACNA2D4 DZIP1L MTSS2 SYN3 KLK13 PTPRN2 MYOM2 PGS1 KCNC1 STK11 OBSCN RASA3 TNFRSF13B GABRP GALNT17 CARHSP1 MAN2A1 HBG2 MINK1 HINFP MAP2K6 CD81 MYO18B GABRQ RPH3AL IGSF21 USP12 UBE2O RTF2 TLN2 RBFOX3 VAV2 ACTN4 CELSR1 SDK1 GPSM1 CPN2 CHCHD6 NTM KCNMA1 FHAD1 CLU HACD2 FDFT1 ST3GAL4 HIPK2 GALNT12 DEGS2 ZFAT CACNB2 ITPKB BANK1 STOML1 ESRRB CEP112 KRT6A SLC31A2 SLCO3A1 SLC9A3 ERAS RAB7A TOLLIP CCN4 DOK7 PNKD WDR4 SLA GRAMD1B TRPM5 ADGRD1 KCNQ1 CMTM8 DIP2C DNM2 TMEM45A GTF2I FAM107A SORBS2 CHFR GDF1 ZC3H12C AGO2 MGST2 PRDM16 NUBPL RBKS TBCD SNX29 CHMP1A ARHGEF10L SYT8 PCGF3 BRI3BP EBF3 RIN2 KRT75 BRCA1 ARHGEF10 ADARB2 GPR137B PRKAR1B CCNY BANP ALPG EPHA4 CRIM1 NCAPH2 SLC1A2 PLOD2 CTNNA2 CEACAM3 PDHX PARD3B RIMS1 GRHL1 MRNIP CTBP2 SHROOM3 ARHGEF4

Column: 12920_2019_602_MOESM6_ESM.xls-Sheet0-Symbol; 12920_2019_602_MOESM6_ESM.xls-Sheet0-Gene_Symbol_-_human_HUGO_HGNC_Entrez_Gene
Caption: supplementary tables (Additional file 4: Tables S4, Additional file 5: Tables S5, Additional file **6**)  Additional file 6: Table S6. Summary of CHH-based DMGs adjusted for sex effect
Genes (43): SPATS2L PDE4D PLEKHM3 BAIAP2L1 CMIP KRT38 ATXN3L PTPRN2 CD226 ROR2 BRI3BP MCEE KASH5 ADAMTS2 DYSF SPG7 RNF220 MUC2 TIMM44 PGS1 DDR2 DHRS4 EEF1D TNFRSF11A RALGPS2 TDRD5 PCSK6 GCM1 PRKCA IQCE TMEM92 RIN2 BRI3 CTDP1 NEDD9 RIMBP2 GAS7 RASA3 PLEKHF1 SLC30A1 PITPNC1 SSR1 NME7

Column: 12920_2019_602_MOESM10_ESM.xls-Sheet0-Symbol; 12920_2019_602_MOESM10_ESM.xls-Sheet0-Gene_Symbol_-_human_HUGO_HGNC_Entrez_Gene
Caption: Tables S7, Additional file 8: Tables S8, Additional file 9: Tables S9, Additional file **10**  Additional file 10: Table S10. Summary of CHG-based DMGs between diffuse SSc and controls. (XLS 32 kb)
Genes (41): TJP2 CPLX1 CHLSN IL16 PGGHG BRI3BP SORBS2 EPHA4 SIPA1L3 ACTN1 CD83 BTNL9 CMKLR1 PEPD ADCY3 CHD2 FAM187B ADCY9 GRIK4 KCNJ6 TRMT9B AFAP1 AKAP12 DYSF PRSS50 NFIC KLK13 IQGAP2 PHYHIP EBF3 TAF8 POMC TMEM266 TRAPPC12 AGBL1 PARD3B SYTL3 CHIA MINK1 MMP17 DIP2C

Column: 12920_2019_602_MOESM12_ESM.xls-Sheet0-Symbol; 12920_2019_602_MOESM12_ESM.xls-Sheet0-Gene_Symbol_-_human_HUGO_HGNC_Entrez_Gene
Caption: Tables S9, Additional file 10: Tables S10, Additional file 11: Tables S11, Additional file **12**  Additional file 12: Table S12. Summary of CHG-based DMGs between diffuse SSc and limited SSc
Genes (43): FECH TMPRSS13 GRK1 PGLYRP3 NTM KCNJ6 PTPRN2 MTUS1 VAV2 HIPK2 SLC8A1 BRCA1 CYP4V2 FBXL18 ABO SEMA7A LMF1 TMPRSS6 GLIS1 AKR1D1 STK11 FIBCD1 BANK1 FAM187B ADAP1 SPTBN1 GJA4 NCAPH2 SCARA5 TMEM45A TOLLIP MYO18B ZNF559 ADGRD1 SEC14L1 OR10G2 SLC7A5 CERS6 ACTN4 DNM2 ARHGEF10 ZFHX3 C1orf226

Column: 12920_2019_602_MOESM7_ESM.xls-Sheet0-Symbol
Caption: SSc cases vs. controls, and diffuse SSc cases vs. limited SSc cases (Additional file **7**)  Additional file 7: Table S7. Summary of CpG-based DMGs between diffuse SSc and controls
Genes (512): KBTBD12 CACNA2D4 OBSCN CHST3 LONRF3 OSBPL3 SLC25A12 ENTREP2 HOXB2 RAPGEF1 MICAL3 RASA3 COL23A1 SV2C DLC1 CNGA1 DNASE1L2 OR4A15 SERPINE2 TAFA5 DIDO1 CRH IRGM STUB1 FARP1 PLA2G6 RIMBP2 TMEM9 EFNA5 ARID3A NTM ASB13 ESR1 ATXN7L1 ABLIM1 STAT4 PON1 LINGO3 EPC2 KCNJ6 TENM1 CRY2 TACC2 DOC2B DIP2C RPS6KA6 ANKRD33 RASGEF1C TPO ALPK2 ADH1C RYR1 KIAA0825 EPS8L1 PRPSAP2 PRKCE SLITRK2 KTN1 IL16 NTF3 NEXMIF LRMDA ATP1B1 TMEM266 DECR2 NFATC1 FBN3 ZNF541 LSR IL4I1 NAV1 PLSCR4 PDK3 SUN1 ZIK1 MX1 KSR1 H2BW1 RNF166 SH3RF3 IBA57 ABLIM2 FN3KRP PHACTR2 PLEKHM3 GRM6 SERINC2 RAI1 ZZEF1 MARCHF1 PARD6G CCDC74B ATE1 PIWIL1 HTR2A PIK3CD CCDC175 ROR2 SLC6A3 HDAC4 ZNF260 URAD SCRIB ZCRB1 IFFO2 INPP5A GFRA1 ESPNL MEAK7 MSI2 ATP2B2 AXDND1 ISG15 GABBR2 DUSP16 CRABP1 TG CRTC3 ATP5MC2 COL4A1 KCNN3 GPR78 ACCS ASB2 SBNO2 EML2 SH3BP4 AP2A2 OSBPL5 STMP1 HSPA12B GATA6 FMN1 GATAD2B KCNK1 SSR1 SLCO4A1 SLC35F3 OSBPL10 RHBDF1 TMEM131L PQBP1 CARD11 PARVB PRDM8 CYP2E1 CETP MTAP SCGB2B2 ADGRA2 NR4A1 FAM161A ADAM33 PTPRK MYOM1 THBS2 WDR86 FGFR2 TNNI2 SARM1 MTHFD1L TNPO2 SOX9 KRTAP10-6 CDH22 SIK3 ERICH3 COLEC12 SH2D4B ATF7 NDUFV3 MYH9 SKAP2 CA5A SEMA4D LCE3A CD164 RBFOX1 GRIN1 AIM2 DCAF12L2 ZNF441 ACOX3 GALNT2 DENND3 KCNQ2 FBXL16 MYH13 MMP21 EGFL7 INPP5B MYT1L PNPLA1 CCBE1 CERK KIAA2012 GDPD3 ETV6 SLC6A19 RPTOR PJA1 ADARB2 SBK3 TPRN DAGLB PDGFB PWP1 CHLSN DYNC1I1 MBNL3 NPC2 DTWD2 PLP2 NKX6-3 PALM2AKAP2 DDA1 ZNF217 ABO EEPD1 PDZD2 P3H2 PDE7B CRLF1 IFT56 KCNK2 BCAT1 LRP1 TCEAL2 VIPR2 FADS2 C22orf15 KANK1 PBXIP1 KLHL35 NCK2 NCOR2 CERS3 WNT9A KIF25 KLF17 CYP4F8 ASRGL1 PLPPR1 HOOK2 ZFAND2A MCTS2 FXN ZNF556 PRKN UTS2 TBX2 DNAH17 HTATSF1 B4GALNT3 JCAD AACS NAP1L5 TM9SF4 CD81 BEX4 TRPV2 SNTB1 GCSAML SRC MCF2L TNFAIP2 SLC9D1 PTPRN2 CPLX1 ALOX12 PKP1 RFPL2 PCDHGA3 NIN ANO1 HOXB3 NLRP12 PALD1 VGLL4 CCR6 PITPNC1 TUSC3 PDE9A ENOSF1 CLEC4C HTR2C FAAP20 D2HGDH SEMA5B TIMM8A CDH4 KCNN2 LHPP NKAP LHFPL6 UMODL1 ACSL4 DLGAP1 MMP15 SH3PXD2B LEMD3 HOXA2 ABCA4 DNAJC2 ZFP41 PRMT2 WRAP73 EBF4 SAMD11 STK32C PCDH19 ARRB2 CRISPLD2 PHETA2 CHIA SYK SIL1 CAMTA1 LZTS3 SPAAR AK9 SH2B2 RAPGEF5 TACR1 TTC39B KCNQ3 CNTNAP4 IL26 ARPC1B DYSF SOX17 ATP11A ERICH1 CPZ ACTR3B MBTPS1 SNX29 SACK1G B3GNT9 ATAD3C PPARG TYRP1 BRI3 RS1 ROBO1 SLC7A8 ADAM32 MAGEL2 TBX3 GSDMD RAD51B CAPZB SARDH TTYH2 TMCO4 ARHGAP20 XAF1 PARVG HPCAL1 RP2 APCDD1 RXRA MAST4 NCMAP INHA WDR97 CPXM2 NR2C2 ALDH1L1 RNF144A GABRQ TBCD ITGB2 ADAMTS2 PPFIBP1 GJA3 CTIF UBR4 RBM19 NCK1 TMSB15B PTS PLEKHH1 ELMO1 MPP1 DPYSL2 DAAM1 CCDC88C CELF2 HTR6 PGS1 GSPT1 NINJ2 GRM4 ANKRD11 MSRB1 CMTM8 EHD4 HIPK2 MECP2 PI4K2B PLXNA1 GP9 ZDHHC19 POMC DUXA IQANK1 SDK2 AFAP1 SEC16B PDXK BTNL9 CSNK1E PRPS1 SCNN1A PIGP PODN PRRX1 SOX14 KCNA5 TEKT5 CD93 RALGDS HTRA3 DYRK3 KHDC1 FBLL1 ADGRB1 CEACAM3 TBX4 PKP4 CDKL1 NPHP4 NOD1 PALM ZNF709 UGCG SLC22A1 SLC7A3 SNTG2 CACNA1G SNRPN ZFP42 CSNK1D MAP3K9 OSBPL2 NAV2 SPATA33 SALL4 ZMIZ2 PIEZO1 COLEC11 NDUFS6 SLC37A1 PF4 DPEP1 EPHA10 DSCAML1 DLGAP2 CEP43 CFAP74 TULP4 IL1R1 NUDT10 MYOM2 PHKA1 JARID2 SPICE1 EPHA1 LUZP2 PACRG TMEM151B KLF7 SLC39A13 STK39 SORBS2 TFDP1 FTSJ1 CALML4 DNAAF8 FRMD4B SYCE1 POU2F1 AIRIM GNB1L RB1 TLE3 USP2 SH3BP2 SSUH2 ZBTB17 COL5A1 PPP2R2A ACP4 BAIAP2L2 ZBTB16 CTBP2 PSD4 ARHGEF10 SLC26A3 AGPAT3 RALGPS1 NEU4 TRIO BACH2 ITIH5 RAB31 SPATA31G1 CIT ARHGAP6 MOBP NLRP2

Column: 12920_2019_602_MOESM7_ESM.xls-Sheet0-Gene_Symbol_-_human_HUGO_HGNC_Entrez_Gene
Caption: SSc cases vs. controls, and diffuse SSc cases vs. limited SSc cases (Additional file **7**)  Additional file 7: Table S7. Summary of CpG-based DMGs between diffuse SSc and controls
Genes (518): TBX2 EPHA10 PRRX1 SV2C TUSC3 GFRA1 RBM19 RPS6KA6 DLGAP1 CELF2 DCAF12L2 PARVB PLPPR1 PLA2G6 ENOSF1 MYOM2 PRKCE ANKRD11 PLSCR4 RFPL2 IL26 DUXA SEMA4D APCDD1 ASB13 GRIN1 ERICH1 SSUH2 MYH9 USP2 CYP2E1 HTATSF1 MX1 OSBPL2 BCAT1 DNASE1L2 DOC2B SLCO4A1 CDH4 RHBDF1 SBK3 PF4 KCNN3 HIPK2 CSNK1D SLC6A19 UMODL1 TFDP1 CSNK1E PNPLA1 RYR1 SLC6A3 CCBE1 EBF4 ZFP42 ADAMTS2 PITPNC1 VGLL4 COLEC12 KRTAP10-6 EPS8L1 AGPAT3 PARVG BEX4 TNPO2 JARID2 RALGPS1 SCRIB AIM2 RNF144A NPHP4 OSBPL3 NKAP AXDND1 DDA1 TENM1 CBS SPATA33 PRMT2 SLC26A3 ARHGAP20 PDGFB PCDHGA3 TPRN ELMO1 ERICH3 SEMA5B KCNA5 STAT4 TPO NAP1L5 GNB1L PDXK CD164 SH3BP4 DIDO1 ABLIM2 SORBS2 LHFPL6 COLEC11 MYOM1 HPCAL1 SYCE1 GJA3 NCMAP PRPS1 TEKT5 CRH ITGB2 CHLSN CYP4F8 B3GNT9 PWP1 NKX6-3 ANO1 DNAH17 GABBR2 AP2A2 TBX3 SLC39A13 PRDM8 ATAD3C DTWD2 ANKRD33 TTC39B ZNF260 ABCA4 SOX9 ITIH5 FMN1 AACS LEMD3 PLXNA1 CARD11 MMP15 SPICE1 THBS2 SH2D4B TMEM131L SALL4 DAGLB NDUFS6 ALPK2 ZZEF1 RBFOX1 H2BW1 GALNT2 PRPSAP2 NCK2 SUN1 TCEAL2 MAGEL2 IL4I1 D2HGDH HTR6 SIL1 PQBP1 NIN AK9 ATP5MC2 OR8B2 HOXB3 SLITRK2 PALM2AKAP2 SIK3 KLF17 ATP2B2 PTPRK PDZD2 DLC1 SLC9D1 B4GALNT3 HOOK2 MOBP MPP1 CAPZB PDE7B KIAA2012 TMCO4 SLC7A8 ENTREP2 HDAC4 STK32C ZFAND2A TRIO IL1R1 SCNN1A NPC2 PIK3CD KCNN2 OSBPL5 CD93 SEC16B COL4A1 SCGB2B2 RXRA DYRK3 AIRIM INPP5A PARD6G EFNA5 LRP1 XAF1 UTS2 TMEM151B IFFO2 UBR4 BAIAP2L2 SLC37A1 CERS3 MARCHF1 INHA CFAP74 NAV1 CHIA TM9SF4 OBSCN GPR78 NEU4 FBLL1 WDR97 PKP1 CACNA1G SBNO2 SLC7A3 DNAAF8 PODN LZTS3 RAPGEF1 GDPD3 ZFP41 EHD4 MCF2L ZNF556 CNGA1 KCNK2 KCNK1 KTN1 PKP4 ACSL4 NCOR2 SLC25A12 FN3KRP PHETA2 ZBTB17 CPXM2 GATAD2B ACOX3 RAD51B STUB1 DYSF PCDH19 SNX29 KIAA0825 ZNF217 PPARG SH2B2 MSI2 KBTBD12 SSR1 TBCD CNTNAP4 RS1 RGPD8 ZNF541 CEP43 PPP2R2A BTNL9 ASRGL1 CHST3 STMP1 PIGP NTF3 POU2F1 FGFR2 ZMIZ2 ALDH1L1 SRC COL23A1 DYNC1I1 EPHA1 PON1 MTAP GSDMD SOX14 GP9 NLRP12 ARHGAP6 FXN ETV6 MEAK7 GRM4 HOXB2 ALOX12 BRI3 PACRG KSR1 DPEP1 ROBO1 KLF7 ATP1B1 TMSB15B FADS2 CRY2 PLP2 CRLF1 NR4A1 EEPD1 IL16 NCK1 HTRA3 TLE3 SH3RF3 KCNQ2 IFT56 EGFL7 FTSJ1 ARHGEF10 ZNF441 ACCS PJA1 DAAM1 CPLX1 TYRP1 NUDT10 CENPS SNRPN AFAP1 HOXA2 FAAP20 LSR ACP4 TIMM8A CRABP1 WNT9A ADGRB1 PRKN FAM161A ZDHHC19 TNFAIP2 FARP1 VIPR2 CMTM8 TG KANK1 RP2 ACTR3B SPATA31G1 MAP3K9 KHDC1 CLEC4C NLRP2 UGCG ADARB2 MYH13 CEACAM3 IQANK1 TBX4 RPTOR PHACTR2 CETP ADAM32 ARPC1B CA5A PBXIP1 DENND3 TNNI2 PIWIL1 SARM1 ABO PDK3 SERPINE2 CERK TACR1 CALML4 ATP11A FRMD4B OSBPL10 SLC35F3 WDR86 ZCRB1 OR4A15 ADH1C MMP21 RAI1 CCDC74B SACK1G NR2C2 ADGRA2 ARID3A PSD4 TMEM9 BACH2 GCSAML INPP5B NINJ2 RAPGEF5 SAMD11 ATF7 TAFA5 LCE3A DPYSL2 CCDC88C LONRF3 GRM6 KCNJ6 ATE1 ISG15 ZBTB16 SYK ADAM33 PRODH SH3BP2 CD81 ATXN7L1 PLEKHH1 MBTPS1 RASA3 ROR2 GSPT1 GATA6 PTPRN2 PIEZO1 SNTG2 SNTB1 KIF25 COL5A1 LINGO3 TMEM266 CCR6 PLEKHM3 TACC2 KCNQ3 RALGDS IBA57 NDUFV3 GABRQ ASB2 LUZP2 CACNA2D4 FBN3 SDK2 SERINC2 NOD1 MYT1L MCTS2 EPC2 CAMTA1 PDE9A ESR1 URAD PHKA1 NFATC1 ZNF709 NAV2 PI4K2B MAST4 PPFIBP1 KLHL35 LHPP WRAP73 MTHFD1L HTR2C SH3PXD2B PALD1 CDKL1 RNF166 NBPF8 RB1 NEXMIF FBXL16 SKAP2 ARRB2 HSPA12B TRPV2 IRGM CDH22 CIT MECP2 RIMBP2 DUSP16 ESPNL CTIF LRMDA NTM SLC22A1 DECR2 EML2 DIP2C SARDH JCAD POMC C22orf15 TULP4 STK39 RASGEF1C CCDC175 CPZ TTYH2 PTS PALM CRTC3 CRISPLD2 CTBP2 P3H2 RAB31 MSRB1 MICAL3 MBNL3 ABLIM1 DLGAP2 SOX17 ZIK1 HTR2A SPAAR DSCAML1 PGS1 DNAJC2
